Source: Rummagene, which extracts columns of genes from supplementary tables. Genes are given as human symbols even where the study used another organism, and not in the table's order.

Genes (21): CCND1, GAPDH, CD44, MMP3, IL6, EGFR, SRC, ACTB, TGFB2, MMP2, CXCR4, ACKR3, MMP1, COL3A1, ITGA4, TGFB1, TGFB3, FOS, BCL2, VEGFA, CXCL12
Column: 40164_2023_460_MOESM3_ESM.xlsx-D_-_Oligonucleotides-Gene
Caption: Supplementary Material 3: Table S1: A) cell lines, B) drugs, C) antibodies, and D) oligonucleotides used in this study

Paper: PMC10668499
